Paper: PMC8035022
Source: Rummagene, which extracts columns of genes from supplementary tables. Genes are given as human symbols even where the study used another organism, and not in the table's order.

Column: OMCL2021-5546843.nxml--Genes
Genes (13): A4GALT, CS, HSPA1A, IRAK1, KLK15, MT-CO2, NOD1, NOD2, PCNA, PDP1, RIPK2, TLR4, TRAF6
